Paper: PMC10546680
Gene lists read by software from the paper's tables and supplementary files (Rummagene). Names were converted to human gene symbols, whatever the organism studied; row order is not kept.

Column: 13293_2023_553_MOESM1_ESM.docx-0-Gene
Caption: Aldosterone reductase **1**  Additional file 1: Fig. S1. Schematic representation illustrating the role of the androgen metabolism/conversion regulatory genes and their regulation of HBV transcription. Fig. S2. Schematic of estrogen inhibiting HCV transmission and/or entry by downregulating functional receptors. Table S1. Genotype and allele frequencies of 23 SNP loci in six genes between male and female chronic HBV patients
Genes (6): HSD17B6, AKR1C2, SRD5A2, ESR1, SRD5A1, AKR1C3
